Paper: PMC5401912
Gene lists read by software from the paper's tables and supplementary files (Rummagene). Names were converted to human gene symbols, whatever the organism studied; row order is not kept.

Column: Table5.XLSX-Sheet1-Unnamed_3; Table3.XLSX-a_all_markers_in_genetic_map-Unnamed_1; Table3.XLSX-b_frame_loci_in_the_genetic_map-Unnamed_1
Caption: A total of 1**5**  The identified and consensus QTL for 14 traits investigated in the YW DH population  Click here for additional data file
Genes (10): C2, C3, C4A, C5, C6, C7, C9, CD80, NDUFA2, PLEKHM1
